Gene lists read by software from the paper's tables and supplementary files (Rummagene). Names were converted to human gene symbols, whatever the organism studied; row order is not kept.

Genes (1201): STYK1, ST3GAL4, FAM149A, SPRR3, CFAP263, BCL2L14, AQP3, FGD4, SPIRE2, HM13, PAPSS2, TGM2, SGMS1, SLC44A4, SLC6A14, HLA-DPB1, F2RL1, SERPINA10, RPL22L1, HK2, TNFAIP8, PLAC8, BARX2, AHNAK, DMBT1, LIMA1, CLDN3, ARX, UGT2B15, AZGP1, TGIF2, CD8A, TCF7, TSPAN33, CD2, CA2, LDHD, GBP3, CALB1, GP2, NDRG1, PBK, EHHADH, ANKH, GBP2, TPBG, DUSP1, SLAMF7, FOS, KCNK5, RIMS3, GSDMB, CITED1, CKMT2, TMX1, SP6, P4HA1, MOCS1, SHROOM4, ZNF335, SI, ATP6V1B2, HLA-DQA1, BTNL8, MTUS1, RNF145, WNT11, ABHD3, GALNT5, RASSF6, LAPTM4B, TNFRSF11B, GAREM1, NEURL2, SS18L1, DRD2, DPYSL2, SMIM14, CERK, RALY, CHST5, GJB2, CBR3, TAC1, AGBL4, PNMA1, TGFBRAP1, COMP, SPATA25, UBE2L6, MYOM3, MUC1, ERGIC3, SLC6A4, RPIA, STK17B, MATN2, GNLY, RASAL1, LMAN1, GBP1, ID1, CXCR4, PTPN13, S100A8, TH, BAG2, MOCOS, CD52, VEGFB, MVB12B, VAV2, OAS2, SESN1, APOLD1, IHH, AIM2, DHRS11, GALNT7, CLDN12, CCL28, SGMS2, HOXB2, SDR16C5, C1QB, SCRN1, ZNF517, FBXO2, REG4, KCNK1, MEP1A, ROMO1, TMEM61, GYG2, SERPINA6, SERINC3, FECH, TEP1, LIPH, MAP3K6, MORC4, NUDT6, MXD1, CAMKMT, FTCDNL1, PTPRC, DOCK8, MAPK1IP1L, TINAG, PLEKHS1, NOD2, FABP1, IL1R2, SLC13A3, ACE2, PXMP4, GNPNAT1, BTN3A3, BIRC3, F3, LPIN3, TNFRSF17, GLIS3, PKM, ULBP2, SMOC2, AKAP5, MUC5AC, ANXA9, TRIB2, GPR39, ALDOB, ADAM9, GGT7, FABP6, PDE4B, APOBEC1, TLDC2, SAMD10, TMOD3, RAE1, TPSG1, ASXL1, PRR15, DDX60, ATOH1, UGT2A3, STS, BMAL2, SLC7A5, ELOVL7, PLD1, IL22RA1, ST6GALNAC2, RNASE1, SLC1A7, BCL2A1, RSPH1, ABCC2, DGAT2, WDR25, HOXC6, ENOSF1, PFKP, EREG, CPSF1, AAR2, JAK2, CD69, TMEM176B, CCL5, RTL8A, LARP6, TCP11L2, SLC18B1, PTK7, ANPEP, LIPG, HTR1D, ATP2A3, EPB41L1, SEMG1, MDM2, MB, B4GALNT2, ARHGAP32, TRPC4AP, CRIP1, GALNT3, CARD16, FOXA1, AREG, OSR2, HSD17B2, ZBTB7C, DIO3, RNF144B, PLLP, PLAGL1, SPP1, SCNN1A, ELN, ZMYND8, PCSK1, SLC4A4, ADGRG6, CKAP4, GDA, SCGB2A1, RETNLB, CA12, EVI2B, TLR3, ADGRF1, STIM2, ZNF71, LYZ, BACE2, MAPRE2, IMPACT, FAM3B, UAP1, PIK3AP1, YTHDF1, QPRT, RASD1, GRINA, FAM53A, FARP1, ARF6, PPP1R14A, PKP2, SPATC1L, TGFBI, PTPRH, PLAUR, ARSJ, GALNT12, GTF2IRD1, MT2A, GLOD5, UGT8, CDHR1, MS4A7, SLCO4A1, NKD2, NXPE1, ERO1A, GRHL1, SLC35A1, DPP4, DUOXA2, ANP32E, SCG5, CAPS, RHBDL2, LPCAT1, GPR153, PYGL, ST6GALNAC6, CASP1, HCAR3, PHACTR3, KLK10, HPSE, PIGR, ME1, DLX3, HSPB6, PABPC1L, NAPG, NECAB3, MMP11, ISG20, SLC52A2, DUSP4, TMEM176A, BEX2, SLC18A1, CA9, SPACA3, POFUT1, MLPH, GABRP, EIF5A, NKD1, RGS2, RASL10B, SPRR1B, GPR160, ANTXR2, APOL3, PITX2, OASL, FOXP1, PFDN4, SRPX2, PSMA7, ENO2, GCH1, CBFA2T2, B4GALNT4, ADAMTSL2, GABRE, LXN, SMG5, PRELID3B, FAM114A1, LDLRAD3, SULT1C2, LAG3, TCFL5, ZNF880, MMP1, RNASE4, CXCL17, FGF18, PDZK1IP1, AHCYL2, FCER1G, LY6G6D, SBSPON, BIK, PCP4, HUNK, TOX, NEDD9, PRPF6, ATP9A, OLFM4, NEURL1, CD74, MMP28, PPP2CB, SRGN, CTSV, PPP2R5C, MAP1LC3A, CGREF1, POU2AF1, FAS, REG1B, ARFGEF2, PMEPA1, SPDEF, ECI2, CLCA1, SLC28A2, ABCB1, GZMB, SPINK4, FRMD3, LZTS3, BCL11A, CLDN2, ZSWIM3, PFKFB3, DDAH2, GJB1, PI3, GFI1, TSNARE1, AXIN2, ZCCHC2, SLC39A4, SLC3A2, SPIN3, VILL, ZMYND15, PM20D2, BHLHE41, SIDT1, TSPAN1, FABP2, DQX1, DSC2, ALDH3A1, ALOX5, CDCA2, INHBB, SOCS6, SERPINB8, HLA-DMB, HSPH1, CAPN10, IFI16, TSPAN13, IFI6, CAMK2D, SPATA2, DTNB, HID1, MBP, MTG2, TTC9, PPP1R3D, CANT1, PRSS33, RBL1, JAG2, DAAM1, PLK2, TMEM252, SECTM1, MAP3K5, GALNT1, CLDN9, CHRM1, HSPB3, CHN2, TRNP1, NUFIP1, ANG, NXPH4, ELP5, SLC28A3, ZSWIM1, TSPAN8, TNMD, GGH, ATP8B1, HPGD, HBA2, ARMC2, REG1A, SLC6A8, GSS, EPHA4, MAPRE1, SLC2A10, ALDH1A1, OIT3, NR1H4, LRP3, LACTB, MBOAT1, HLA-DRA, GJB5, PLA2G12B, SLC16A7, DNAJC6, SALL4, MRGBP, FUT8, BHLHA15, IQGAP2, FYN, IL18, SLC37A1, SLC19A3, ATP11A, PROSER2, SLC2A8, STRA6, CHMP4B, TRIM7, ZNF518B, ERP27, GAS2, SLC9A2, TNFRSF25, MS4A4A, MUC6, FFAR4, SLC35D3, NR3C2, TOP1MT, CFD, CD55, CDX2, GID8, TMEM63C, SAMD9L, SCAND1, DDC, SSUH2, CST1, L3MBTL1, PTGER2, INPP1, VSTM2L, S100A14, SEMA5A, ABCA12, DAPK1, SPRED1, L1CAM, HSF1, SGCB, ALDH3A2, SGK2, C2CD4A, AK7, ANXA1, MPDU1, MAP7D2, TFF3, HIF1A, CTXN1, TNNT1, CADPS2, CSE1L, CABLES2, SLFN5, CTTNBP2, ACTL10, GSR, ASGR1, TMPRSS3, DHRS12, NES, GAD1, HLA-DQB1, ZNF439, PLEK2, KCTD1, TRIM22, SGPP1, RIOK3, NXF3, ELMO2, NRAP, ADM, NR4A2, SAMD5, TM4SF4, OXCT1, CD109, GNE, GZMA, AFAP1L2, NOS2, TUBB2A, DAGLA, AGR3, PPP1R14D, VAPB, PKIB, NRXN2, HLA-DMA, SLC39A5, PTPRR, KLK12, SLAIN1, CEBPB, NCOA5, GCNT3, SUSD3, FFAR2, ALDH4A1, RARRES1, SLC51B, CD53, GMDS, ANGPTL4, TXNIP, CXCL11, UQCC1, COMMD7, SSR3, FGFR3, AMACR, MT1M, GPX8, NFATC2, NEU1, ZGPAT, NR1I2, ASS1, SCIN, TRIM72, CMBL, SLC15A1, TNFSF13, CPNE7, SLC39A2, GNG4, MYL9, RHOD, CLDN15, SCML1, SRD5A3, ATP1B1, DNTTIP1, ADH6, UBE2C, GPAT3, AQP9, ASPHD2, SLC17A5, ITM2A, MYRF, RAB27B, ENGASE, PCIF1, TSPAN3, PTAFR, DDX27, DUOX2, FUT3, HGD, NFS1, LYN, KLHL32, PTPRO, JCHAIN, LPIN1, PLEK, CYBB, SLC22A11, KRT40, ASIC1, CXCL10, SHROOM3, MCUB, VSIG2, SRSF6, TP53RK, CLDN18, DMD, TMTC4, P4HB, VIL1, MUC5B, INSM1, R3HDML, HDAC5, TREM1, CHAC2, HOXA1, NFKBIZ, FGFR4, PNMA2, SNX21, APOL2, TCN1, PRKAR2B, NOTCH1, PKLR, DHX34, PDGFRL, SLC13A2, SEC24D, NELFCD, CEL, LRRC2, S100A13, DNAJC5, CYP3A5, TFF2, TOMM34, PRSS12, CDK5RAP1, LCK, KCTD12, ADRM1, PRDM8, PIAS2, RAB26, HSPA4L, TFCP2L1, C4BPB, NRXN3, ARL11, FGF19, MOGAT3, MED18, KCNN2, DIDO1, FGFR2, CYP2W1, RAP1GAP, ADTRP, IL34, TLE6, CDIP1, TMEM263, USPL1, TRIM16, SYS1, CAB39L, MSMB, PCMTD2, PTPRD, AMT, EPDR1, TNFRSF11A, IGFL2, CHST4, NPEPL1, RNF125, LSM14B, JADE3, ABAT, TFAP2A, CBFA2T3, TMED10, TAF4, TPX2, NEURL1B, PRAC1, KITLG, ASCL2, MRAP2, MTCL1, ZIC5, ACBD5, F10, PAAF1, SLC9A8, APCDD1, FITM2, ACKR3, ARFGEF3, SETDB2, KRT7, ADGRG7, EFNA5, CYP27A1, RASGRP1, SHF, TMEM229B, PLCB4, RAB3B, RBBP8NL, MYBL2, ZNF24, SERPINA1, ACOT8, EVA1A, GMEB2, GMPR, POU5F1B, BLNK, MACC1, MLXIPL, VNN1, NCOA6, GPSM2, MCL1, BOP1, CRYZ, FAM174B, PROSER1, S100A16, REEP1, KIF3B, HLA-DPA1, MYL12A, SCNN1B, NMU, ASPH, INPP5J, SLC16A3, MT1E, OVOL1, BIN1, SERPINB5, BMP2, TFF1, RTP4, DHRS9, LAMP1, PPDPF, NOTUM, APOL4, ARFRP1, SLC26A3, CXCL13, SLC1A1, UCKL1, CDR2L, ANO1, ASRGL1, PRSS2, SMTNL2, TRIM58, ITGB7, VANGL2, MAGEA11, MYRIP, PDE10A, OSER1, SLC16A14, PDE4D, CCL26, GDF10, PTGS2, MUC17, GBP4, FZD10, ITGB2, KRT23, SYTL1, KCNAB2, KCTD9, NDC80, SERTAD4, BCAS1, CCL4, RARA, RBBP8, RAB32, CHST6, TMEM45A, SMCO4, BST2, MEIS2, TIPARP, ZNF232, PCDH19, TMEM255B, RGS1, NCF2, CCL8, RHOV, KCNH2, USP18, SERPINB1, TLE2, COXFA4L2, YWHAE, LFNG, PRDX5, SLC2A4RG, SPATA18, SYT13, ACKR4, SFRP4, ALOX5AP, RAB12, APOL1, TMEM92, PCSK1N, RAMP1, AGT, CARD6, RAB27A, FAM107B, PLA2G3, TNIK, KHDRBS3, MAP4K2, ABHD12, CARMIL1, CTSE, TTI1, IL1B, ST6GAL1, MMP12, ZCCHC24, VWA3B, MT1X, PLTP, HNF4A, MCU, CYP4F3, RBP1, BLVRA, STMN3, SNTB1, IL1RN, ERI1, YWHAB, CLGN, SOX8, EIF4E3, GPR143, CD163, AHCY, C1QA, AGR2, LGR4, GDPD5, LCP2, CCL13, MS4A8, SPATA13, SYT7, KCNQ1, ZFP41, SERPINB6, SMCHD1, SATB2, SGPP2, ARFGAP1, ST6GALNAC1, CTSA, SYNE4, AIFM3, CLCN2, ATP6V1C2, AGPAT4, L1TD1, LRG1, SNPH, SPON1, GNA15, MATCAP2, SLC2A12, TNFSF9, ITLN1, CYP2C18, KLF4, MME, PLAGL2, ALDH6A1, PLCG1, WASF3, EIF6, TNNC2, FCGBP, TPD52L2, FCGRT, CYSTM1, DHX35, TVP23B, ADGRG1, PDRG1, KLK1, PAH, WDR35, AK4, IKBIP, ACSL5, ZDHHC9, SAMD9, EGLN3, ARID3A, KDELR3, LAPTM5, PIGU, NAT1, ZNF488, SLC30A2, LMO4, TC2N, SYN3, TMEM150C, SELENBP1, GSPT2, ZMIZ2, LCP1, ACSF2, BTN3A2, CPNE1, CHP1, CDCP1, VNN2, CXCL16, GM2A, DPEP1, ZNF503, TCEA2, ZNF358, TOB2, ARFGAP3, STXBP6, PPP1R14C, DPM1, XPNPEP2, TM9SF4, TSPAN6, CD14, DEGS2, GSKIP, SLCO1B3, ERN2, SLC41A2, CHST13, DOCK5, NEK3, TRIB3, AOAH, AKR1B10, UGDH, EDEM3, STC2, TTPA, MPP1, RNF43, WIF1, CA8, SLC6A6, BCL10, ENPP3, MYOF, ETV4, EIF2S2, SHROOM2, AMH, FBXL16, DNAAF3, CHP2, LARGE2, PLCL2, PSPH, ABCG5, FGD1, SIAE, SLC26A2, SERPINB2, MEX3A, RNF19B, ADAM28, S100P, CXCL8, KRAS, SMYD5, ISX, DAPP1, GRM8, MRC1, CXCL9, STX16, TAF13, ANXA10, DYRK4, ZIC2, SLC5A6, PIPOX, FHOD3, ACSL6, CDC42EP5, PALD1, SCT, NKG7, COL9A3, PRAP1, CEBPA, SLC25A21, ANO9, RND1, SARAF, TWSG1, TYMS, PPM1L, PPP4R1, LIME1, MOCS3, FLRT3, MTCL2, ETV5, HEPACAM2, B3GALT5, DUSP15, F7, MUC12, ZBTB10, SCEL, NCK2, DACH1, FGFBP1, ATF6B, FAM217B, PYCR3, ALDH1L1, RPS21, RNF152, LCN2, ESPN, GPR171, ENTPD6, SLC2A13, RUBCNL, TACSTD2, ANXA2, CPA3, RNF183, NOL4L, PLA2G4A, ISL1, BNIP3L, ANKFY1, KLF9, BRSK2, CLCN7, DGKA, CASP7, FREM1, FOXD2, POU2AF3, SPINK1, MIA3, REG3A, LCN12, SMIM31, PLA2G2A, KIF12, GCNT4, A1CF, ZG16B, SLITRK6, AVL9, DYNLRB1, RPRD1B, NUCB2, RASSF10, DMKN, DDB2, CXCL14, UMODL1, CTNNBL1, IRX3, IDO1, CYTIP, CCL18, ZNF251, CYP2B6, CDC42, MYC, CPS1, KLK11, CEP76, CAPN9, ATL3, NOX1, CDC42EP1, MPV17L, CREB3L1, MUC4, SPRR1A, FSCN1, GTF3A, AHR, HYAL1, RIPPLY3, RBP2, TMEM150B, VAV3, FGGY, BCL2L1, PNPLA3, TTPAL, CCDC68, ZNF853, CD244, ATP8A1, QSOX1, CMTM6, FREM2, PLEKHB1, GZMH, LY96, FOXD1, FOXQ1, SOWAHA, ANO7, B3GNT6, NPTX2, PTP4A3, SEMA4B, IYD, SLC22A3, ANKRD37, ZNF696, CIITA, CFTR, SLC35H1, NT5E, CYP4F2
Column: Table_5.xlsx-Table_S5-Unnamed_1
Caption: of the DEGs between each pair of GACs was employed ( Figure 7A , **Table S5**)  Click here for additional data file

Genes (2386): HEPACAM2, WDR86, CLEC11A, KIRREL1, FAM171B, HIP1, RAB25, PINLYP, CCDC89, MACC1, OBSL1, CHST11, ADAM23, RGMA, HYAL1, WNT5B, CDCA8, NAT1, PRAF2, SEMA7A, AMPH, PDLIM3, FXYD6, STIL, NES, F2RL2, PRND, GREB1, ACSL6, TPSG1, SEMA6C, EREG, PRG4, TNFRSF19, FDFT1, FGF14, TLR8, P3H3, DMD, FPR3, CEACAM7, LOXL4, DTX3, PECAM1, PKNOX2, ALPL, LRFN5, PILRA, SPHK1, GADD45B, GJA1, GNG4, SPATA13, SAMD5, TM6SF1, LIPH, HYCC1, GRP, POPDC1, GPSM3, NIPAL1, GP2, TGFBI, LIX1L, SMOC2, PCOLCE, CHST4, PALM, DHRS9, WNT11, A2M, SEMA3A, COL13A1, TMTC1, STX2, FGF7, RUBCNL, ZC3H12A, TNFAIP6, ELK3, RAB9B, VASH1, PTGFR, THEMIS2, CD14, GGT5, TGFBR2, PPP1R18, SMARCD3, PLCG1, GLIS1, SHANK3, SDR16C5, ADAMTS5, NDC80, OGN, HSPB8, DCLK1, CLCA4, ITGB3, TC2N, NOSTRIN, KIF26B, S100P, CNTN1, SLC9A2, SYDE1, TMEM26, SLIT3, KCNAB2, EFHD1, PCDH17, MMP11, PLXDC1, SLC44A4, RGS2, USP51, NOTCH3, EVI2B, ZNF347, SLC37A1, FAM217B, SLCO2B1, GPR162, TAGLN, PTGER3, DHCR24, MFAP4, STAB1, MTCL2, S1PR1, AMOTL1, CHCHD10, PTGER2, LPAR4, SCN9A, PGM5, CR1, SLITRK6, EFEMP2, GPM6A, COL6A1, RPS6KA2, XDH, ZNF518B, SSC5D, MXRA7, CAPN9, CLDN5, GJA5, LMOD1, TCN1, DOCK11, TUBB6, SCG2, CHST15, SPARC, NOTCH4, F2R, C4BPA, TGIF2, PRKD1, C1QTNF7, KCNMB1, HHIPL1, THBS1, ZCCHC24, DNM3, ABI3BP, KDR, FRMD4A, SH3PXD2B, NKX3-2, NACAD, TBX18, GPC6, NAP1L2, SNRPN, RCSD1, GPX8, CHRNA3, EBF2, TRPC6, CDIP1, AEBP1, VMO1, FABP2, WDR91, BCL10, HAMP, NUDT6, ZBED2, GMDS, PDZRN3, SLC40A1, HGF, SVIL, HHLA2, MAP4, FBXO32, PAK3, CLIC4, PPP1R1A, TCEAL3, SERPINE1, KLK1, ZNF165, FAM107A, MRC1, PODNL1, MATN3, C4BPB, CYBRD1, DUOX2, SUSD2, GLIS2, SIGLEC10, SLC6A8, TCF7L1, TLL1, BASP1, NINL, MUC1, MSC, RAP1GAP, PREX1, MMP16, SGIP1, PLLP, ARHGEF17, PDE3A, PEG3, NOS2, KRT40, CYSTM1, MCRIP1, MYOCD, GPX7, ADIPOQ, SLC39A8, FKBP7, SLC9A9, SLC22A17, KCTD7, COL24A1, PTHLH, IQGAP2, CPS1, PRPH2, FAM81A, AOC3, FGF10, CPXM1, PLAC8, GPR183, FHL3, MAOA, RBPMS2, ASB5, TMEM54, ENOX1, SNX29, CST2, MSRB3, RNF186, GPR143, SEMG1, SPON2, CLEC2B, BDH1, PAPLN, MAB21L2, CD55, GNG8, ANKRD44, RASL12, CPE, CSF2RA, HEY2, UBE2E2, ZWINT, CCNA2, PRDM6, PLPPR2, SLC2A3, HOXD9, TK1, RENBP, ANKRD35, PDGFRB, ITGAV, MCEMP1, AQP9, CAB39L, HLA-DPA1, RPS6KA1, LRRN4CL, NCOA3, COL5A2, GAB3, COPZ2, RCAN2, ECM2, STMN3, GSPT2, ITGA7, ZNF488, COX5A, CD37, LY6E, FFAR4, FBLN5, SEMA3G, SLC28A3, SETBP1, PCP4, COL3A1, HCLS1, ALOX5AP, PCDH12, TTYH2, G0S2, EDNRB, PLEKHO2, RHOQ, CHAC2, RNF180, ZNF135, FKBP14, CRY2, FIGN, PCDH18, LYZ, REM1, GZMB, ATP8A2, NRROS, TACR1, RPL22L1, FLRT2, CHST3, SLFN11, NUDT11, NPTX2, CCL8, HEY1, PCDHB10, PIEZO2, LAIR1, FN1, PIPOX, ALPK2, ELMO2, HLA-DPB1, CYP4X1, ENTHD1, NHSL2, SCN7A, FBLN7, ISM1, MAFB, MPEG1, ALDH3A2, SLC26A2, PCDHGB7, SELPLG, MAGEH1, NEXN, PDZRN4, CALCRL, PLA2G5, NRP2, RGS16, FOXF1, ADGRL2, IL6, STK32B, SI, LEF1, TMEM171, TMEM35A, GNAI2, CD4, SLC11A1, ANGPT1, CLEC4A, PHF2, TSPAN1, MAN1C1, BRSK1, PABPC4L, GULP1, BTK, FCGBP, PDZK1IP1, FILIP1, CILP2, PLEKHA4, ZNF532, LILRB2, ADTRP, SAMHD1, TLR1, MFAP2, RGS7BP, KIF5A, QKI, AHNAK2, GABARAPL1, ZFP36L1, PLPPR4, CMBL, CDH13, FOSB, UBE2T, RRAGD, IGSF21, IGFBP6, CCL7, GPR4, CYP3A5, IL10RA, BOC, FCGR1A, CACNA2D1, CD93, CXCL9, PIANP, COX4I2, NDC1, TNFRSF4, PLEKHG2, TCEA3, CACNA1H, COL4A2, TREM2, HIC1, HIGD1B, TSPAN18, KCNT2, ITLN1, SNCA, TXNL4A, SHISA3, PHACTR1, PTX3, HOXA1, BHLHE22, LST1, CTSK, AKAP7, DKK3, RNF150, CHN1, SMOX, GXYLT2, SERPINH1, SYS1, LAMB2, OLFML1, PACS1, BMP8A, ZNF423, DOK3, LRRN2, CNPY4, CA12, PLPP4, GSTM4, ADAMTS10, BTBD19, TSPAN3, ARHGEF25, VCAN, CAPN8, RORA, LRRK2, COL8A2, GATA6, PMEPA1, CDC45, CERK, NECAB1, TYROBP, LAMB1, MRPL41, CHRDL1, GPR155, ACADS, MAP1A, PTN, LMCD1, SCNN1A, CSGALNACT1, MICAL2, GPM6B, ZEB1, TNS2, SRD5A3, ANKRD65, FJX1, SLAMF8, HAND2, HSPA12A, LDB2, ADGRG7, MRC2, TCF21, F8, TPSAB1, BEX2, FLT1, ST3GAL2, ABAT, SCIN, MEDAG, NR3C2, XYLT1, CC2D2A, KCNK1, ITPRIP, RNASE2, SOX17, SCRN1, TNFSF13B, PLIN4, SFMBT2, GHR, S100A9, EML1, MICU3, MEOX2, ST3GAL3, NGF, BMPR2, PRICKLE2, LILRB4, EMP3, MYOZ3, NAV3, CEP76, S100A2, WNT2, AKAP12, LIMS2, HELLS, PYGO1, TNXB, ST3GAL6, OLFML2A, MED18, BNIP3, SRPX2, CD248, AKR7A3, TSPAN2, COL16A1, FZD8, SLIT2, NNMT, GLRB, BEST1, AGR2, EVL, THBD, LDHD, F12, CCDC92, CASP7, TIMP2, GPNMB, TREM1, CCDC102A, SESN3, MS4A7, RAB27B, ADAM8, MYO1A, CNFN, RTL8A, RASSF5, ITGAX, CNTN4, SMIM10, REG3A, GJC1, DLG4, WDR35, FOXC2, ZFP92, TYMS, PHYHD1, TUBAL3, CPQ, ALDH3A1, POSTN, ITGB1, BSPRY, WWC3, CRYM, TNC, EMCN, FARP1, MYRF, C1QTNF3, ADAMTS16, NDST1, TFEC, COL12A1, MS4A4A, ST8SIA4, PHLDB2, ZBTB47, CCDC71L, SRGN, ISLR2, P3H1, SCUBE3, BCAT1, S1PR3, RAB31, ST6GAL2, IL11, IFI44L, OLFML3, MYO1G, SH3BP5, LRRC19, OTC, CDX1, ARL11, SMOC1, GABRE, WDFY4, SERPINE2, DLGAP5, PHACTR3, KIFC3, COL11A1, SEMA6B, MMP19, EMB, DDAH2, SQOR, UQCRC1, FAM110D, APCDD1, ERMN, DAB2, ANGPT2, ANKDD1A, GPR34, FEZ1, ADAMTS7, LRRC25, TRAF3IP3, SYTL1, EPN3, CCDC102B, RDX, SLA, GAD1, FYB1, CDH5, DES, SPDEF, CYP27A1, LAMP5, KCNAB1, TLN1, SERPIND1, STRA6, FAM3D, CDH2, CKMT2, OSMR, FOXQ1, SYNDIG1, CRYAB, KCNJ5, ABCA6, ABCA1, PHC1, LATS2, RSPO3, MOCOS, HLA-DQA1, BICC1, FDXR, EVC, ENPEP, CYP2C18, MFGE8, POFUT1, PTTG1, TSPAN4, BRI3BP, GEM, LZTS1, VAV3, GIMAP1, SUSD3, CTIF, ZBTB10, SMIM31, ZNF304, SERINC3, DPP4, WNT5A, PLAGL2, ADGRE2, HOXB5, RBM47, BIK, ATP1A2, CNIH3, MDFIC, NPR3, CANT1, SLC6A14, IL18, VWF, NLGN4Y, E2F2, CRLF1, ABCA12, RBP7, TRPS1, MNDA, TRIM15, MYADM, COL21A1, LRCH2, LPL, HSPA4L, DSEL, ASRGL1, VSTM4, KATNAL1, ZNF382, ADAMTS4, DUSP4, PXDNL, SLC47A1, RNF183, GLI1, RHCG, SNCG, ITGA4, CCDC3, CSPG4, FGD5, PLCG2, CAVIN2, EDN1, EVA1A, TRIM40, BST1, DLEU7, CA8, EPYC, IGFBP3, SIGLEC1, GRIK5, TSC22D3, ORC1, SPRED3, FGFR1, FZD7, NXF3, TBKBP1, NRSN2, BACE1, PRRX1, TLE2, ZNF439, RHOJ, GPR161, ATP1B1, RGS4, MBOAT1, FNDC4, SLCO3A1, LMO2, VEGFC, PDGFRL, FOXA3, PLA2G15, FCN1, EHHADH, SNX21, SYT11, PLPP1, CCDC80, DOCK2, NRARP, SPART, LAMA2, FMOD, SLC35D3, ME1, LAMP1, CRISPLD1, ZG16B, INPP1, PLCL1, HCK, CPNE1, KCNJ8, BAIAP2L2, SPOCD1, NLRP3, NLRC4, TOR4A, PLEKHO1, RETN, RTN1, ZNF880, LUM, CD40, GPR176, ANK2, SLC45A1, HUNK, CTHRC1, EGR1, CD163, TSPYL2, LARP6, DCHS1, PDGFRA, ARHGAP32, GDPD5, CAV1, CYS1, EFNB3, CH25H, SFN, PAPSS2, SCN1B, TMEM45A, GPBAR1, HAND1, ASS1, SNX18, CD34, ANO7, PXDC1, NRXN2, PLAT, CLDN2, ACTG2, SLFN12, CCL18, DDAH1, FGL2, EBF4, SLC44A3, EMILIN1, MFSD2A, GIMAP6, LRRC4C, CLSTN2, TMEM86A, CXCL12, PIP5K1B, GPRC5B, FYN, PBX1, RAB34, KRT17, C1QTNF6, PDLIM7, ADAMTS6, NCKAP5L, KLHDC8B, MRAP2, TUSC3, MPP1, BACH2, NXPH3, FAM229B, NAP1L3, PFKFB2, PDK4, APOE, TFE3, HDAC9, PDGFB, MMRN2, MARVELD1, RARA, RIMKLB, CCL28, CLDN11, GNAO1, AMN, ZNF569, HTRA3, GABRP, FMNL3, APOD, SLC27A2, PLIN2, POU2F2, VGLL3, RNF217, FGF18, L1CAM, TWIST2, FAP, SCARF2, COL1A1, ZMYND8, BACE2, SHE, TSHZ3, CDKN2B, DQX1, FAT4, BHMT2, SH2D4A, DLC1, ST6GAL1, P2RY14, MOV10L1, CYP2W1, CADM1, MOCS1, RAMP3, ARHGAP15, TXLNB, GPIHBP1, NBEA, SLC35A3, PDPN, NQO1, FST, LYVE1, PXDN, SHISA2, PMP22, NAT2, PYGM, SELENOM, ZNF469, COL5A3, PHLDA3, SLCO1B3, FAM13C, PPP1R1B, SLC28A2, ADAM12, EVC2, SRSF12, SEMA4C, CYBB, C1S, STYK1, PREX2, GALNT12, TRPM4, AQP3, TNFSF12, ZDHHC15, WWC2, CDK14, ADAM33, TTBK2, MECP2, STC1, NR1H4, PRAM1, REEP2, FOXA1, ITIH5, TMEM47, CDKN3, HERC5, IL3RA, KCNMA1, GATA3, COQ2, TIMP1, CPT2, TFF1, GALNT3, ADAMTSL2, RAD51, SUGCT, NLGN2, PALLD, AGTR1, ELOVL5, ZNF385D, CPA3, SMAD7, SORBS1, C2CD4A, EVA1B, MAP3K12, SDK1, ITGB5, ETFA, GPA33, LGALS4, ADAMTS12, ENOSF1, CHST5, TOX, CST4, WWTR1, SCARA3, TMEM158, UBE2QL1, S100A4, SGCD, P2RY6, ELOVL4, SUSD5, FILIP1L, MESP1, HSPH1, NMU, THY1, SGCA, TMEM200A, ABCG5, NNAT, COMP, LOX, CHP1, CCR1, RGCC, CD36, CLIC2, RFLNB, CASP5, SLC6A1, SMARCA1, RBP4, NR3C1, WIF1, KANK3, LY6G6D, FPR1, HSPG2, NOVA2, TFAP2A, REG1B, MMP24, RUNX2, ASF1B, PKP2, ARHGAP25, TACC3, GPR146, SNED1, IFIT1, OSM, TNFSF4, PLTP, CCL2, ENG, SHMT2, DPEP2, POC1A, BMF, ABCA8, LSP1, APCDD1L, FCGR2A, GNG11, FOLR2, SALL2, WFDC1, RGL1, ASCL2, SYNM, PER1, EHD3, HOMER3, ANXA6, RERG, BEX4, CXCL6, SPP1, MAP1B, IL1R2, RORC, ROBO1, NOD2, CARTPT, COL8A1, GDA, ITIH3, EYA2, FABP3, FHL1, SFXN3, THBS3, CYTH3, VAMP5, S100A14, LDLRAD3, COL5A1, MYLK, TRPC1, ADH1C, USP11, KLHL5, APOC1, SLC37A2, CMKLR1, VAV2, ZNF362, C3, CLDN1, PRELP, PLAC9, KRTCAP3, TBX3, ANXA10, KLK11, TSPAN11, MOGAT2, FBXO17, LRRC15, FCRLB, ASAP1, ABHD11, FAM110B, PDZD4, TMEM255B, SCRG1, MAP3K3, TMEM170B, MECOM, FLNC, GAS1, HSD17B14, FKBP10, FAM162A, FABP4, CENPV, MS4A6A, FAM124B, BNC2, SLC35A1, MMP13, GSTO2, LAPTM4B, CCDC184, EPHA3, CXCL17, MAD2L1, ZIC2, CORO2B, TMEM108, CDC42EP5, CFH, LGI4, DUSP1, COL15A1, ZNF750, CNN3, ATP1B2, LBH, MACF1, ARL4C, MS4A8, ZSWIM4, VNN1, ZG16, ARSI, DOK5, CADM3, XK, ENDOG, AFAP1L1, PRIMA1, PLN, CDKN1C, ZBP1, ZC2HC1A, ZBTB7C, PLA1A, ITGA9, HAS2, KANK4, COLEC12, RBMS1, FMNL1, ACSM3, FADS2, WAS, LCP2, HAPLN3, PDE2A, C1R, ST3GAL1, RETNLB, TP53INP2, CLMP, CCNB1, CERS4, LAMA4, MT1G, PLPP7, GLI3, PTK7, LOXL2, ADCYAP1, NR4A3, EXTL1, NR2F6, TNFSF11, ECHS1, YPEL4, NDRG4, CLU, F10, IGFBP4, APBB1, EGFLAM, WASF3, LOXL3, APBA2, HAS1, SHISA4, EDNRA, LY86, DNMT3A, HTR1D, TSPAN13, CYTL1, CIB1, DEFA5, PDE1B, CSRP2, CCL21, FMO3, EGR2, GIMAP4, ADGRG6, FAM228B, RNF125, CTTNBP2, SYNC, CRISPLD2, OLFM1, GBGT1, NEGR1, TIGD7, CCR5, RUNX3, GALNT17, CDS1, JAM2, EPS8L3, KCNE4, NKD1, CST7, CD53, HVCN1, TGFB3, RARB, ARMCX1, JAM3, RELN, FSTL3, CGNL1, LPXN, FAM43B, AXDND1, COL1A2, XPNPEP2, KCNH2, RGS5, AKT3, SRPX, GFPT2, SLC24A3, LCP1, DACT3, GIMAP8, BMP2, FAM20A, DCSTAMP, NPR1, PTGIR, STARD13, VILL, HAVCR2, SERPINA1, HOXB6, DST, BCL2L15, FOXO3, ANGPTL2, MDGA1, PPP1R3C, ANOS1, HDAC7, PODN, DYNC2H1, GALNT15, IL34, PTP4A3, LPCAT4, ABHD3, COL22A1, NAB2, SDC2, CA9, AIF1, BICD2, KDF1, CHAF1B, CYP1B1, KLF4, MAP4K4, GLIPR2, ZNF503, KCNJ15, TNFRSF11A, LY96, BTNL3, SCAMP5, LRRC2, KBTBD11, ADPRH, CD84, PRICKLE1, FLT4, DPYSL3, DNM1, PPEF1, LDOC1, GGT6, CHSY3, HADH, IL7R, CSF1R, NKAIN4, MMP9, FZD10, ROBO4, MPDU1, ALDOB, DCN, TMOD2, NLRP1, SEMA4B, HK3, ZNF471, NRP1, FOXS1, LPAR1, MCC, HSPA12B, PRKCB, LGR4, SGPP2, GSDMB, CLCA1, ARHGAP23, IL4I1, PLOD2, DBN1, EFEMP1, ZSCAN18, PCDHGC3, VSIG4, TSPAN8, PCMTD2, AMOTL2, B4GALNT1, HSD11B1, PDE7B, ARID3A, AMIGO2, COL4A1, ADAMTSL4, NR2F1, CHI3L1, GRID1, KANK2, STAT5B, NKD2, PLEK2, IMPA2, TMEM100, IL1R1, LTBP2, ATP8B1, RASSF4, CYTH4, CLEC14A, CBLC, PCDH7, HTR2B, CALD1, ADGRL4, ITGBL1, HOXD11, CCDC106, SPC24, FMO2, EGFL6, ZFPM2, RCN3, MUC4, FBXO2, RRM2, THBS2, FLNA, TSPAN9, HK2, PLVAP, CEP112, NFASC, ADAMTS14, TMEM238, NID1, TNNC2, RNPEP, MMP7, NFAT5, IGFBP7, SH2D3C, CTSF, CEL, RHOV, GZMK, AQP1, PBX3, TPPP3, EBF1, GLIPR1, SORCS2, PDE1A, LGALS3, CASP1, CCL11, MLEC, ADARB1, MCHR1, SDS, INHBB, KRT23, FUT2, TMEM52B, BAALC, CDO1, FBXL22, RTL5, ITM2A, WIPF1, SEMA5B, MERTK, NOS3, ID4, SNTB1, PPBP, DYSF, CRIP1, MSR1, OPRL1, PLS1, PLAU, ZIC5, SERPINB6, CRMP1, TCEA2, GAP43, MLPH, MPPED2, GYPC, EIF5A, RAB26, ABCB1, SPARCL1, SALL4, C1QB, ZFHX4, ARL10, SULF1, NPR2, HSPB2, GSR, TRIM7, FOXN3, AHCYL2, ELN, PCDH19, ITGAM, RBP1, SVEP1, GPC1, MGST1, CSF2RB, EVI2A, ADGRF5, SLC1A3, TFPI2, LONRF2, NFATC2, TGFB1I1, B3GNT6, GPR84, NCS1, BPNT1, MB, CEP170, VASN, NOG, CLRN3, SERPING1, MEX3B, CCR2, LILRB1, PI3, HSPB6, ARHGAP28, CHIT1, HSD17B6, THSD7A, SNAI2, PRDM1, FAXDC2, SERPINB5, CCL19, HDGFL3, GPSM1, LMO3, ATP9A, TMEM125, TMEM132A, ETS1, GIMAP7, LOXL1, SYNE1, EFS, TCEAL7, LGALS1, PCDHB4, ETNK2, NOTUM, SAMD11, SV2B, JAKMIP2, CILP, DIO2, FES, CENPU, HIVEP2, ARHGAP31, RAB29, GAS2, ANGPTL7, PRR15L, RAVER2, TCEAL2, NCF2, SLC22A3, NHSL3, FCER1G, TNS1, JAZF1, IGFL1, ANGPTL1, FLI1, TCFL5, SELE, ATP10A, ALDH1L2, ZIK1, PTPRS, FBLN2, CCL20, SLC4A4, TRABD, LCA5, CTSL, PLPP3, MYO5A, CALB1, HS3ST3A1, MARVELD3, SYNPO2, SLC15A3, PCDHGA4, APOLD1, TMPRSS2, HSD17B2, MAPKBP1, FGF1, TGFB1, SOX5, FGR, HDAC5, MASP1, MCU, MAMDC2, PPP1R36, PARVG, EGLN3, FOXD1, DCBLD2, MARCO, SPRR1A, DSC2, CAPS, HACD4, CKB, NCAM2, CHL1, ESAM, DPYSL4, FBXL2, CD109, APLNR, GAS7, NOX4, ZNF511, CYP2J2, SPATA18, ACTC1, MGP, VSIG2, CCL13, SULF2, ZNF134, CCDC69, PLXNA4, C2CD4B, GMFG, AVPR1A, FNDC1, ZEB2, DEGS2, RAB7B, ROR2, PCLAF, HECTD2, VCAM1, CAP2, SFRP4, C3AR1, SPACA6, TMEM130, C1QTNF2, MFAP5, CYP27C1, DMBT1, RASGRP2, B3GALT5, GALNT7, PDLIM2, CSF1, FZD1, DEPDC1, PRRX2, DTNA, SFRP2, TRPV2, ADCY2, CYGB, EBF3, CHRDL2, OSCAR, RARRES2, KRT20, SKA1, NDN, PLIN1, SCT, CORIN, ERN2, COL9A3, AK7, SCUBE2, MYL9, IL24, UNC5B, PLEK, EPB41L3, GCAT, LCN2, CHST10, ADH6, FNBP1, SNCAIP, FBLN1, FIBIN, ENPP2, LRIG1, HTRA4, PCOLCE2, SV2A, RASGRP3, SLC8A1, CCR8, ZNF25, CNTNAP1, LGI2, GSTZ1, PITX1, CNRIP1, DNTTIP1, THBS4, TRIM9, PKD2, CALB2, DOK6, VAT1, HTRA1, NRK, TMCC2, S100A8, TLR7, ATXN1, CAVIN1, RGS1, SCGB2A1, PLP1, FH, EGR3, FAM20C, CDCA2, PTPRC, SYT13, PTGDS, DSE, TENM3, ETHE1, GPX3, DENND5A, TPM2, IGLON5, ZNF568, NRIP2, TRIO, SAMD4A, RBP5, CDC42EP1, SERPINI1, CALHM2, ELMO1, PBXIP1, SLC6A6, SPINK4, PGBD1, C5AR1, PPP1R14A, A4GALT, CERCAM, HLA-DQB1, ADAMTS2, PAQR8, CDC42EP3, FXYD1, DIP2C, SBSPON, FAM219A, ARL14, GPRASP1, DNAJB5, ATOH1, S100B, SULT1C2, SULT1B1, FRMD6, HSPB7, LDB3, LAYN, C1QBP, TUBB2B, LRG1, CST6, NREP, FSTL1, CSDC2, DKK2, RUSC2, ZNF835, PCDHB7, SIAE, YWHAE, HECW1, SPSB1, AGR3, PCDHB16, DZIP1, OLR1, TMEM176B, PLA2G2A, CYYR1, P2RY8, BEND6, FGFBP1, RHOB, MITF, LHX6, MXRA8, BCL2L1, RBMS3, NPDC1, ZNF71, SGTB, KIF3C, ARHGEF39, TMEM141, TMEM255A, LTBP3, MEIS2, RUNX1T1, UGT8, DOCK10, SCPEP1, ITPR1, GLI2, DUOXA2, CD1C, PNMA8A, HLA-DQB2, PLA2G3, CST1, TBCEL, F2RL1, SSPN, STOM, MME, DPT, HGD, CPT1C, ITM2C, ARMCX2, AKR7A2, PGF, CDC20, TFF3, ATP8B2, LRP1, RIPOR1, CPXM2, ACKR3, CAV2, CCDC8, HSD17B12, RSAD2, PPFIA2, MYH10, TSHZ2, EDIL3, ITGAL, MOXD1, PCDHB5, GABRD, SNAI1, CD99L2, VIM, CENPM, FGF2, NGFR, P4HA3, PDGFD, CLIP3, SPOCK1, TPD52, PLEKHH2, STC2, HOXA13, ADGRA2, REG4, EPHX2, PBK, FERMT3, EPSTI1, SLC2A12, HPGDS, PCCA, PCDHGB6, FAM167B, CYP7B1, BCAM, GEMIN4, GLIS3, DPEP1, DDX27, UBTD1, ST6GALNAC1, CA2, VAV1, PCSK1N, MN1, SESN1, OMD, FZD5, ADA2, BARX2, SH3RF3, PFDN4, PXMP2, IL21R, ZNF671, CTSE, KCND2, ITGA11, GREM2, CCDC68, ASB2, EPDR1, UGT2B15, HLA-DOA, ALDH1A3, TM4SF20, FA2H, TMEM140, TRPC4, ADAMTSL3, ITGA1, NUMBL, PI16, DNM2, VIP, NPTXR, ZNF677, MOSPD1, NID2, GCNT3, BCAS1, STXBP6, TM4SF4, APELA, LRRC32, PTCH2, DLGAP4, ELOVL7, TMEM200B, TIMP3, PRNP, GRK3, ZNF366, CPED1, PDLIM4, TFPI, MPDZ, GPR68, ADAM19, PLA2G4C, PRR16, SHMT1, POU2AF3, INMT, PRKG1, BIRC5, FBXL7, CD300A, RCC1, PM20D2, KLHL4, PRC1, BMP1, ADAMTSL1, F2RL3, ITGB2, NCKAP1L, PIAS2, HS6ST1, F3, BCL2A1, NANS, BCL2L14, ITGA5, CLEC7A, PTGIS, LRP12, FOXF2, PLA2G12B, MMP15, AKR1B10, CRIP2, JPH2, GNPNAT1, PPP1R3D, QPRT, CEP55, UNC5C, PLAG1, RTL8C, ADCY5, RAI2, CREB3L1, HEG1, CSGALNACT2, CRABP2, KCNN3, VEGFB, SIGLEC9, GIPC3, MEIS1, FUT8, ICAM1, PCCB, SLC1A1, SLC2A6, SH3RF2, ERG, IGFBP5, INHBA, PLA2G7, PLXDC2, LTF, SELP, PSD, KDELR3, RSPH1, PLA2G10, ZNF415, GJB5, ECI1, EXPH5, HLX, TENM4, PABPC5, MUC12, ZFP82, CLIP4, TPST1, EPHA10, PALD1, STON1, TCEAL4, CHD6, PTGS1, KLF7, MAF, NLGN4X, RASA3, TMEM59L, LAT2, TIPE3, MAP7D1, TTC39A, COX7A1, IDS, SIDT1, TST, SIGLEC7, C1QA, CD79B, NFATC4, GMPR, RAB3IL1, HMCN1, CDH11, ASPN, TRNP1, ITPKA, MEIS3, LIMD2, VANGL2, CCDC88A, RCBTB2, MYCT1, REG1A, CLDN18, PDZD2, SYNGAP1, RGS19, CD72, MMRN1, TMEM119, RFTN1, ATP2A3, SGCE, TGFBR1, RAPGEF1, MSN, MMP14, MILR1, TGM2, PLXNC1, CD86, CTSZ, RHBDL2, CHRD, TCF4, GSKIP, IDH2, TBXA2R, NKX2-3, BTNL8, IGDCC4, STMN2, DACT1, F13A1, PDCD1LG2, MYH11, OLFM2, FGD1, TWIST1, CASQ2, ABCD3, ENTPD1, AOAH, TRPV4, CCNB2, CPVL, ZNF667, TNS3, AOX1, NKAPL, PAMR1, MUC5B, ILK, CLEC5A, ARMC9, HHIP, SHC1, ARHGEF15, GOT1, NTNG2, TBC1D9, HOXD10, LYL1, LHFPL6, TMC5, ALDH6A1, KIAA1755, SLC6A4, FGF5, CLCN7, MUC17, MCAM, RAI14, FADS1, MUC5AC, MEOX1, MAP9, ACP5, OLFML2B, HECW2, ELOVL6, STARD8, FZD4, MND1, UCHL1, FBN1, TMEM61, FUT3, FXYD3, ARHGAP6, MRGPRF, ORAI2, ACTA2, TECTA, SATB1, TNFSF9, COL14A1, P2RX7, PALMD, COL6A2, TGFB2, CPNE8, NAALADL1, SRGAP2, ALDH1L1, CCBE1, FBXO27, ATPAF2, STEAP4, TUBA1A, SYNPO, DHH, ADGRD1, PPM1F, RECK, CD180, CD83, MAPK8IP1, ZKSCAN7, ACKR1, ADORA2B, SPI1, PHYHIP, PKIG, NXPE1, COL7A1, MMP2, FOXC1, ISLR, EYA4, ABCC9, TMEM45B, ARHGAP30, TTC28, KRT80, TIE1, CLIC6, SHROOM4, HEYL, CAVIN3, AURKB, ABCA9, PGR, PROM2, ADAMTS3, RAB23, MAGEL2, CLDN7, GNG2, TMEM92, SERPINF1, FERMT2, EHD2, FHOD3, FOXO1, IFFO1, KHDRBS3, CDH19, PTPN14, DGKI, GFI1, NMUR1, COL6A3, LRRC66, PLXND1, SIRPA, PIGR, MLLT11, LIMA1, PLEKHB1, CLSTN3, SERPINB1, ST6GALNAC5, TUB, RAMP2, PLA2G4A, PRSS23, DPYD, TFF2, ASXL1, ANKRD6, C7, ADH1B, PROX1, TRO, PDGFC, L1TD1, CMTM3, SMO, GLT8D2, TMEM204, RASSF2, TMEM106C, TNFSF8, C1QC, NUAK1, NEFH, CARD11, TSPYL4, COL18A1, SLC12A4, SHROOM3, KERA, GNE, ANTXR1, GALE, COL10A1, TAL1, GGT7, CLEC1A, MRAS, LSAMP, NCF1, TJP3, NTM, ZNF853, MAP6, CBX6, MYO1F, ZBTB46, TAC1, SOX11, POPDC2, PSAT1, TRIM6, WTIP, PTPRH, AKR1B1, SFRP1, TEK, SELL, MX2, CXCL3, FUT4, GNB4, HMGCS2, CMKLR2, PPA2, BCL6, PEA15, SCN4B, OSTM1, TRIM46, NALCN, FREM2, ATP2B4, NAV1, CES3, JCAD, LIFR, PRPF6, OLFM4, IGF1, NRXN3, TSPAN15, MT1E, TSPYL5, ANG, DRC11, PAPPA, ECSCR, CCNO, GREM1, CD33, FCGR2B, RASSF8, TMEM150C, BCHE, GJA4, CFL2, LAPTM5, ABHD17C, HOPX, SAMD14, ZNF331, ST3GAL4, PIK3CD, SOCS3, LILRA2, SIRPB2, RIMS3, AXL, TLR2, LRRC17, MYOM1, MXRA5, COL9A2, MAP7D2, CNN1, LTBP1, GBP5, ADAMTS1, CTH, PFKP, STUM, DIXDC1, BGN, APOBEC1, MEF2C, TTC7B, ST8SIA1, DAAM2, MEX3A, REEP1, ARHGEF6, IL18BP, ADAMTS9, CHST1, PCSK9, PTPRM, TNFAIP3, FDCSP, ZNF521, BCL6B, PTPRO, SAMSN1, SLC39A13, PABPC1L, DDR2, MUC6, LAMC1
Column: Table_5.xlsx-Table_S5-Unnamed_2
Caption: of the DEGs between each pair of GACs was employed ( Figure 7A , **Table S5**)  Click here for additional data file

Paper: PMC10203873 (part 2 of 2)
